Paper: PMC13619921
Source: Rummagene, which extracts columns of genes from supplementary tables. Genes are given as human symbols even where the study used another organism, and not in the table's order.

Column: v1.xml-Table_1-Downregulated_genes
Genes (25): ASPH CCL24 CD101 CDC42EP3 CENPW CLEC5A CMYA5 CXCL8 DAB2 DNAJB1 FCGR2B FCGR3A FCGR3B FN1 GPRIN3 KCNE1 NRIP3 PLPP3 POLR3G PRAM1 RGCC SDC2 SLC22A5 THBS1 TM4SF19

Column: v1.xml-Table_1-Unnamed_5
Genes (25): DDX11 EEIG1 FGL2 FPR3 GBP5 HBA1 HBA2 HLA-DQB1 IFIT1 IFIT2 IL1RN IL7R OAS3 PECAM1 PNPT1 RGL1 RNF8 RNFT1 TLR6 TLR8 TMEM176B TNFSF10 TUBA1A USP18 XPC

Column: v1.xml-Table_7-Gene
Genes (9): CLEC5A CYP1B1 DSC2 FN1 GPRIN3 HLA-DQB1 IVNS1ABP PGLYRP1 VNN2

Column: Table1.docx-0-Gene_Symbol
Genes (36): ACTR3C ATG16L1 ATP13A3 AZGP1 BTBD10 CD83 CDKL5 COPZ1 CSF1R DROSHA EIF4EBP2 FAM151B FAM20A GGH H4C13 HMG20A INTS13 ITGAX LRRK2 MED23 MORC2 NARF NSUN4 OTUD6B PLCB1 PPARG RNF8 SBF2 SLC25A19 SUCLG2 THBS1 TLR6 UBE2J2 UBQLNL YIPF3 ZNF304
